Paper: PMC11437100
Gene lists read by software from the paper's tables and supplementary files (Rummagene). Names were converted to human gene symbols, whatever the organism studied; row order is not kept.

Column: 41598_2024_73168_MOESM1_ESM.pdf-29-Gene
Genes (10): ATRX AXL BACH2 BRAF CFLAR CYLD IPMK MAP3K7 MAPK8 OTULIN

Column: 41598_2024_73168_MOESM1_ESM.pdf-31-Gene
Genes (11): ATRX AXL BACH2 BRAF CFLAR CYLD IPMK MAP3K7 MAPK8 OTULIN TSC1
